Paper: PMC12440559
Source: Rummagene, which extracts columns of genes from supplementary tables. Genes are given as human symbols even where the study used another organism, and not in the table's order.

Column: medi-104-e44266.nxml-Table_1-Target
Genes (10): TP53, MAPK1, BCL2, AKT1, ESR1, MAPK3, MYC, CASP3, STAT3, CCND1
